Paper: PMC4925990
Gene lists read by software from the paper's tables and supplementary files (Rummagene). Names were converted to human gene symbols, whatever the organism studied; row order is not kept.

Column: DM2016-1427849.nxml--Type_of_alteration
Caption: By now, as summarized in **Table 1**  Summary of the role and findings for circulating DNA in HCCSingle nucleotide mutationsCTNNB1Copy number variationCHD1LDLC1Methylation changesP15/P16RASSF1ATRG5HOXA9FHITE-caherinGSTP1SFRP1
Genes (8): CHD1L, CTNNB1, DLC1, FHIT, GSTP1, HOXA9, RASSF1, SFRP1
